Paper: PMC10842443
Source: Rummagene, which extracts columns of genes from supplementary tables. Genes are given as human symbols even where the study used another organism, and not in the table's order.

Column: v319.xml-Table_2-Gene_Symbol
Genes (19): MYADM, PCSK6, CISH, KRABD3, ELOVL5, KYAT1, GSN, CEP72, GCNT4, ALOX15, SLC7A1, HSD17B4, C3orf70, HS3ST4, NTRK2, CMYA5, CDH26, ZNF467, RTN4R
